Gene lists read by software from the paper's tables and supplementary files (Rummagene). Names were converted to human gene symbols, whatever the organism studied; row order is not kept.

Genes (7): RPL15, SLC22A1, SLC22A2, SLC22A3, SLC22A5, SLC47A1, SLC6A14
Column: biomedicines-08-00127.nxml--Gene_Protein_Name_NCBI_Reference_Sequence_Identifier

Paper: PMC7277691
